Paper: PMC8920493
Source: Rummagene, which extracts columns of genes from supplementary tables. Genes are given as human symbols even where the study used another organism, and not in the table's order.

Column: fmicb-13-825251.nxml--Target_genes
Caption: (Biorad, Hercules, CA, United States). Primers for housekeeping and target genes were shown in **Table 2**  List of primer used for RT-qPCRβ-actinNPC1L1ABCG5ABCG8HMGCRLDLR
Genes (5): ABCG5 ABCG8 HMGCR LDLR NPC1L1
